Paper: PMC4817768
Source: Rummagene, which extracts columns of genes from supplementary tables. Genes are given as human symbols even where the study used another organism, and not in the table's order.

Column: supp_gr.193359.115_Supplemental_Tables.xlsx-tableS2-GMAS_events-Unnamed_5
Caption: Supplemental Material
Genes (511): A2M ABAT ABCD4 ABI3BP ACE ACO2 ACOT13 ACP1 ACSF3 ACSL1 ACSS2 ADAM8 ADAMTS14 AFDN AFMID AGBL3 AGPAT3 AHRR AIFM2 AKIP1 ALDH1A2 ALMS1 ALPK3 ANKDD1A ANKLE1 ANKRD16 ANKRD17 ANKRD46 ANKRD50 ANLN ANTKMT ANXA11 ANXA4 ANXA8 AP2B1 APC ARAP1 ARFGAP3 ARHGAP12 ARHGAP22 ARHGAP5 ARMC1 ARPC4-TTLL3 ASAH1 ASPM ATE1 ATF7IP ATP1A1 ATP5MK ATP6V1B1 ATR AZIN1 B3GALNT2 BACH2 BARD1 BCHE BCL2A1 BDP1 BPGM BPTF BUB1B CACNB4 CAPN2 CAPRIN2 CARD8 CAST CBR4 CCDC66 CCDC68 CCDC93 CCNL2 CCNY CCR6 CD200 CD55 CDH13 CDK5RAP2 CDS2 CEMIP2 CENPU CENPV CEP295 CEP83 CHAF1A CHD1L CIB1 CLCN3 CLTC CNOT1 CNOT4 COL17A1 COL18A1 COL4A1 COMMD10 COP1 COPA COX10 COX11 COX18 CPNE5 CPSF6 CRAMP1 CSE1L CSMD2 CTSC CWF19L1 CYB5A CYB5B CYB5R1 CYFIP1 DAD1 DCUN1D4 DDX1 DDX18 DDX3X DEF8 DENND4C DERL1 DHX38 DLG5 DNAJA3 DNM1L DNM2 DNTTIP2 DPYSL3 DSP DTYMK DUS3L DYNC2LI1 DZIP3 ECT2 EDEM3 EEF1D EEF2 EIPR1 ELL2 ELMO2 ELP1 ENTPD6 EPB41L2 EPHX2 ERAP1 ERBB2 ERI1 EXD3 FAM111A FAM177A1 FAM234A FANCD2 FAR2 FARP1 FASTKD4 FAT1 FBLIM1 FBXO10 FCMR FDFT1 FERMT1 FGD6 FHOD3 FIP1L1 FMNL2 FN1 FOXP1 GABPB2 GCAT GLCCI1 GOLGA4 GPATCH8 GPR157 GTPBP10 HCLS1 HDHD5 HECTD1 HERPUD1 HERPUD2 HNRNPL HSPA4 HSPD1 HSPG2 HYAL3 IARS1 IFNAR2 IFT122 IMMT INO80 INPP4A INPP5B INPP5D INVS ITGAE ITGAV ITGB2 ITIH4 ITPR1 ITPR3 JRK KANK3 KCTD20 KDM4C KIAA0753 KIF13A KLHDC4 KSR1 L3MBTL2 LAMB3 LDHA LDLR LDLRAD3 LDLRAP1 LENG8 LETMD1 LIG1 LIMCH1 LIMK2 LMBR1 LMO3 LRRFIP2 LSG1 LSM14B LTBP4 LUZP1 LYPLAL1 LYSMD3 MAN1A1 MAT2B MCOLN2 MCPH1 MECOM MED16 MED24 METRNL MFAP3 MIB2 MICAL3 MICALL2 MKI67 MKKS MOK MPDZ MRAS MRPS35 MSH6 MST1R MTX2 MVD MVK MYBBP1A MYH10 MYO10 MYO15B MYOF N4BP2L2 NADK NADSYN1 NBN NBPF1 NCALD NCAM2 NCAPD2 NCOR2 NDRG1 NDUFA3 NDUFB2 NDUFS1 NDUFV3 NEDD1 NEK9 NFIA NFRKB NIBAN2 NOP53 NOS3 NOX4 NPM1 NRDE2 NUDT7 NUFIP2 NUP58 NUSAP1 OAS3 OBSL1 ODF2L ORM1 ORMDL1 OSBPL3 OSBPL7 OTUD4 P3H3 PACRGL PALLD PAPLN PARP12 PARP15 PBK PCCA PCM1 PCNT PDE4DIP PDS5A PER1 PEX14 PGAP6 PGM2 PHF2 PHGDH PI4KA PIGG PIK3C3 PIK3R4 PKD1L2 PKN1 PLAC8 PLD1 PLEC PLXNB1 PLXNB2 PML PON2 POR PPIA PPP1R13B PPP3CA PPP4R3A PRDM15 PRDX3 PREX1 PRKDC PRMT7 PRPF19 PRR4 PSMD3 PTPRB QRICH2 RAB29 RAI1 RARG RARS1 RASSF2 RAVER2 RBL1 RBL2 RBM12B RBM27 RBMS2 REV1 RFWD3 RGS3 RILPL1 RIN1 RMND5B RNF144A RNF183 RNF19A RNF8 RPE RPS19 RPTOR RREB1 RRM2B RSAD1 RSBN1L RUVBL2 SBNO2 SEC16A SEC23A SEC31B SEC61A2 SEMA3F SERPINE2 SERPINF2 SERPINH1 SETD4 SF3B3 SFI1 SFXN5 SH2D3A SH3TC1 SHC2 SLAIN2 SLC12A7 SLC19A1 SLC25A10 SLC25A26 SLC25A28 SLC25A44 SLC2A1 SLC2A14 SLC38A7 SLC7A11 SLC9A7 SLC9A8 SLCO2A1 SMC4 SMUG1 SMYD2 SMYD4 SNX19 SOSTDC1 SP100 SP140 SPATA13 SPATA2 SPEG SQSTM1 SRP68 ST3GAL1 ST7L STAMBPL1 STARD3 STEAP3 STK33 STK38L STX16 STXBP6 SYMPK SYNE2 SYNJ2 TACC2 TAPBPL TAS2R14 TASOR TBC1D1 TBC1D8 TBP TCOF1 TCTN3 TEK TET2 TFIP11 TGS1 THRAP3 THSD4 TLR1 TMC6 TMEM156 TMEM168 TMEM44 TMOD3 TMTC4 TNC TNFRSF19 TNK2 TNRC18 TNRC6A TNS1 TOR1AIP1 TP53BP1 TPCN2 TPM1 TRDMT1 TRIM11 TRIP12 TRMT2A TRPC4AP TRUB1 TSEN54 TSPOAP1 TSTD2 TTF2 TUBA1A TUBGCP2 TULP4 TVP23C TXNDC5 TXNRD2 UBA6 UBAP2 UBR5 UCHL3 UCK2 UMAD1 USP10 USP14 USP34 USP40 VAPA VCAN VPS26C VWDE WDR26 WDR27 WDR36 WDR5 WDR59 WDR90 WRNIP1 WSB1 WWC1 WWC2 WWOX XPO6 XRRA1 YIPF1 ZBTB4 ZBTB47 ZDHHC4 ZDHHC7 ZFP91 ZFYVE26 ZFYVE27 ZNF268 ZNF331 ZNF37A ZNF397 ZNF638 ZNF646 ZNF83 ZNF880 ZP3 ZSCAN21

Column: supp_gr.193359.115_Supplemental_Tables.xlsx-tableS2-GMAS_events-Unnamed_9
Caption: Supplemental Material
Genes (16): CELF3 ELAVL2 HNRNPDL KHDRBS3 NOVA2 PTBP1 QKI RBFOX2 RBM3 RBM45 RBM5 RBMXL2 SFPQ SNRPA SRSF1 SRSF2

Column: supp_gr.193359.115_Supplemental_Tables.xlsx-tableS4-SRSF1_targets-Unnamed_1
Caption: Supplemental Material
Genes (28): ASPM BARD1 BDP1 CAPRIN2 CBR4 CDS2 CEP83 CTSC DSP EPB41L2 HSPA4 HSPD1 LIMK2 N4BP2L2 NDUFA3 NFIA NPM1 P3H3 PHGDH PIK3C3 PLXNB2 RMND5B SLC25A10 SMC4 TACC2 WRNIP1 WWOX ZBTB4

Column: supp_gr.193359.115_Supplemental_Tables.xlsx-tableS8-protein_domains-Unnamed_2
Caption: Supplemental Material
Genes (100): ACE ACO2 ACP1 ACSF3 ALDH1A2 ALPK3 ANXA4 ARHGAP5 ARPC4-TTLL3 ASPM ATP6V1B1 BUB1B CAPN2 CARD8 CHAF1A CHD1L CLTC COMMD10 CSMD2 DAD1 DERL1 DLG5 DNAJA3 DTYMK EDEM3 ELP1 EPB41L2 ERAP1 EXD3 FANCD2 FAR2 FAT1 FCMR FERMT1 FMNL2 FN1 HCLS1 HDHD5 HERPUD1 HYAL3 IARS1 JRK KANK3 KLHDC4 LAMB3 LDHA LDLR LDLRAD3 LIMK2 LTBP4 LYPLAL1 MAT2B MED24 MSH6 MVK MYO15B NCAM2 NOP53 NOS3 NUDT7 NUFIP2 OAS3 PAPLN PEX14 PKD1L2 PKN1 PLXNB1 PML PON2 POR PPIA PRDX3 RAI1 RARS1 RBL2 RNF8 RRM2B RUVBL2 SBNO2 SEC23A SERPINH1 SF3B3 SLC19A1 SLC2A14 SLCO2A1 SNX19 ST7L STARD3 TFIP11 TGS1 TMEM156 TPM1 TUBA1A TULP4 UCK2 USP10 WDR36 WRNIP1 ZNF397 ZNF83

Column: supp_gr.193359.115_Supplemental_Tables.xlsx-tableS9-GWAS-Unnamed_2
Caption: Supplemental Material
Genes (93): ABHD12 ACE ADGRE1 AHRR ALDH18A1 ALMS1 ALPK3 ANGPTL4 ARHGAP22 ASPM ATF7IP BARD1 BCHE BICRA BPTF C2CD4C CAPN15 CDH13 CDK5RAP2 CENPU CHP1 COL4A1 COMMD10 CPNE5 DIO1 EDEM3 EPB41L2 ERAP1 ERI1 FDFT1 FGD6 FHOD3 FMNL2 FOXP1 GIPR GSDMA GTPBP10 HERPUD1 IKZF3 INPP4A IP6K3 ITIH4 ITPR3 LDLR LIMCH1 LPXN MGAT4A MMAB MTG1 NAPRT NCALD NFIA NUCKS1 NUMB NUP153 PARP15 PCM1 PHGDH PIGQ PML PRMT7 QRICH2 RAB40C RBMS2 REEP5 RPE RREB1 SERPINH1 SLC7A6 SMARCA4 SMYD2 SP140 SPATA2 SQSTM1 ST3GAL1 STARD3 STK24 STK33 STXBP6 SYNJ2 TACC2 TASOR TFPT TLR1 TNC TNS1 TPM1 UCHL3 USP10 VAX2 WDR36 YWHAG ZFYVE26

Column: supp_gr.193359.115_Supplemental_Tables.xlsx-tableS9-GWAS-Unnamed_9
Caption: Supplemental Material
Genes (80): ACE ACP1 AHRR ALMS1 ALPK3 APC ARHGAP22 ASPM ATF7IP ATP6V1B1 BPTF BUB1B CCDC66 CCNL2 CDH13 CDK5RAP2 CENPU COL4A1 COMMD10 EEF1D ENTPD6 EPB41L2 ERAP1 ERBB2 ERI1 FANCD2 FARP1 FDFT1 FGD6 FHOD3 FOXP1 GTPBP10 INPP4A ITIH4 ITPR3 KANK3 KIF13A LDLR MVK NDUFA3 NFIA NOP53 NUSAP1 PAPLN PARP15 PHGDH PLEC PML PRMT7 PSMD3 RAB29 RBMS2 RPE RREB1 RUVBL2 SERPINH1 SHC2 SMYD2 SP140 SPATA2 SQSTM1 ST3GAL1 STK33 STX16 STXBP6 SYMPK SYNJ2 TACC2 TCTN3 TNC TNS1 TPM1 TUBGCP2 UCHL3 USP14 WDR90 YIPF1 ZFP91 ZFYVE26 ZP3

Column: supp_gr.193359.115_Supplemental_Tables.xlsx-tableS10-GMAS_GWAS-Unnamed_4
Caption: Supplemental Material
Genes (32): ACE ALMS1 ALPK3 APC ARHGAP22 ASAH1 BCHE CDH13 COMMD10 EEF1D ERAP1 ERI1 FARP1 FGD6 FOXP1 HERPUD1 ITIH4 ITPR3 LDLR PCM1 PHGDH PRMT7 PSMD3 QRICH2 RBMS2 SPATA2 STX16 TACC2 TLR1 UCHL3 USP14 WDR36
